Paper: PMC11286523
Source: Rummagene, which extracts columns of genes from supplementary tables. Genes are given as human symbols even where the study used another organism, and not in the table's order.

Column: 41375_2024_2247_MOESM3_ESM.csv--Unnamed_0
Genes (26): DCHS2 ATP2B3 FGFR1 FLT4 DYSF IFITM2 ALK FGFR2 FGFR3 NOMO3 TMPRSS13 PLGRKT HLA-G SLC26A11 ATP2B2 ATP1A2 PRAF2 PTPRB TMEM256 SHISA8 HLA-DRB3 CHRM1 TFRC ATP1A4 IFITM1 TMEM167A
